Paper: PMC7974527
Gene lists read by software from the paper's tables and supplementary files (Rummagene). Names were converted to human gene symbols, whatever the organism studied; row order is not kept.

Column: jcav12p1867.nxml--Genes
Caption: on prognosis of NPC patients was analyzed by GEPIA database. Then we found that **5**  The diagnostic analysis of core genes in NPC based on GSE12452FN1MMP1MMP3PLAUPLAURSERPINE1SPP1COL8A1COL10A1COL17A1
Genes (11): COL10A1, PLAU, PLAUR, COL8A1, MMP3, COL17A1, SPP1, FN1, SERPINE1, MMP1, GAPDH

Column: jcav12p1867.nxml--Core_genes
Genes (10): MMP3, COL10A1, PLAU, MMP1, SERPINE1, COL17A1, SPP1, COL8A1, FN1, PLAUR
